Gene lists read by software from the paper's tables and supplementary files (Rummagene). Names were converted to human gene symbols, whatever the organism studied; row order is not kept.

Genes (20): VPS16 TFE3 CTSD VPS11 CTSB LAMP2 RAB5A LAMP1 CTSL ABCB1 VPS33A ABCA1 MAP1LC3B ABCG1 ATP6V1H GAPDH ABCC1 VPS18 ATG5 ABCC2
Column: 41392_2021_547_MOESM1_ESM.docx-0-Name_Human
Caption: to metabolism in lysosomal and mitochondrial pathways were particularly altered in resistant cells (Fig. **1a**)  Supplementary-R2,Clean version

Paper: PMC8184988
